Paper: PMC13621679
Source: Rummagene, which extracts columns of genes from supplementary tables. Genes are given as human symbols even where the study used another organism, and not in the table's order.

Column: 12906_2026_5459_MOESM2_ESM.xlsx-Sheet1-Unnamed_2; 12906_2026_5459_MOESM2_ESM.xlsx-Sheet1-Unnamed_6; 12906_2026_5459_MOESM3_ESM.xlsx-Sheet1-SenA
Genes (166): ABCC1, ACHE, ADRA2A, ADRA2B, ADRA2C, AHR, ALOX5, ALPL, APOBEC3A, APOBEC3G, AR, BCHE, BCL2A1, CA12, CA13, CA2, CA4, CA5A, CA5B, CA6, CA7, CA9, CACNA1H, CASP9, CCR5, CD81, CDC25B, CES1, CES2, CHRM1, CHRM2, CHRM3, CHRM4, CHRM5, CHRNA4, CNR1, CNR2, COX5A, CRHR1, CSNK2A1, CTDSP1, CTSB, CTSC, CTSF, CTSG, CTSH, CTSK, CTSL, CTSS, CTSV, CYP11B1, CYP11B2, CYP19A1, CYP1A2, CYP2A6, CYP2C19, CYP2C9, DNMT3A, DRD1, DRD2, DRD3, DRD4, DRD5, DUSP3, EDNRA, ELANE, EPHX1, ESR1, ESR2, FDFT1, FDPS, FLT3, GABRA1, GABRA2, GABRA3, GABRA5, GABRA6, GABRB2, GABRB3, GABRG2, GALR3, GATA2, GPR35, GPR55, GRIA2, GRM2, GSK3A, HCAR2, HDAC4, HMOX1, HNF4A, HRH1, HSD17B3, HTR1B, HTR1E, HTR2A, HTR5A, HTR6, HTR7, ICAM1, IDO1, IL1B, KCNK2, LIPE, MAOB, MAPK14, MAPK3, MET, METAP1, MGLL, MIF, MLNR, MPO, NOS2, NR2E3, NR2F2, NR3C1, NR3C2, OPRK1, OPRM1, P2RX7, PABPC1, PDE10A, PDE11A, PDE2A, PDE3A, PDE4A, PDE4D, PDE5A, PDE7A, PDE7B, PGR, PIK3CB, PIK3CD, PIK3R1, PLA2G2A, PLIN1, PLIN5, PTGFR, PTGS1, PTGS2, PTPN1, PTPN7, RAPGEF4, RASGRP3, RELA, RIPK2, RORA, S1PR2, S1PR4, S1PR5, SELE, SIGMAR1, SIRT2, SLC6A2, SRD5A1, STS, TAAR1, TBXAS1, TLR9, TSPO, TTL, TUBA1A, TUBB2B, VCAM1, XPO1

Column: 12906_2026_5459_MOESM3_ESM.xlsx-Sheet1-LPS-RAW264_7
Genes (972): ABCA1, ABCC1, ABCD4, ABCG1, ACADSB, ACOD1, ACOT7, ACSBG1, ACSL4, ACTG1, ACTN1, ACVRL1, ACY1, ADAM8, ADORA2B, ADPRH, AFF1, AGRN, AHDC1, AHI1, AHNAK, AIFM2, AKAP12, AKAP8, ALCAM, ALOX5, ANAPC5, ANGPTL4, ANKLE1, ANLN, ANP32E, ANPEP, ANXA7, AP4B1, APBB3, AQP9, ARAP1, ARHGAP11A, ARHGEF39, ARID3B, ARID5B, ARNT, ARSB, ASF1B, ASPH, ASPM, ASPN, ATAD2, ATF3, ATOSB, ATP10D, ATP13A2, ATP1B2, ATP2B1, ATP6V0A1, ATXN1, AURKA, AURKB, AXL, B3GNT3, BARD1, BAZ1B, BCL2L1, BCL2L11, BCL3, BCL6, BEND4, BIRC3, BIRC5, BLCAP, BLTP3B, BRCA1, BRCA2, BRIP1, BST1, BST2, BTG1, BUB1, BUB1B, C3AR1, C5AR1, CADM1, CALCOCO1, CALCRL, CALHM2, CAMK1, CAMSAP1, CARHSP1, CASP4, CASP6, CASTOR2, CBX3, CBX5, CCDC116, CCDC85B, CCL2, CCL22, CCL3, CCL4, CCL5, CCNA2, CCNB1, CCNB2, CCNE2, CCNF, CCR1, CCRL2, CD109, CD14, CD200R1, CD274, CD300A, CD300C, CD33, CD36, CD40, CD44, CD47, CD53, CD63, CD72, CD74, CD80, CD86, CDC20, CDC6, CDCA2, CDCA3, CDCA4, CDCA5, CDCA7, CDCA8, CDK1, CDK14, CDK2AP2, CDT1, CEMIP2, CENPA, CENPE, CENPF, CENPI, CENPK, CENPM, CENPQ, CENPS, CEP63, CFB, CFH, CFLAR, CFP, CHAF1A, CHAF1B, CHEK1, CHEK2, CHMP4B, CHPF, CHTF18, CHTOP, CIART, CISH, CIT, CKS1B, CLDN11, CLDN25, CLEC2D, CLEC4D, CLEC4E, CLHC1, CLIP2, CLSPN, CMBL, CMPK2, CMSS1, CNDP2, COA8, COL5A3, COMTD1, COX20, CP, CPD, CPEB4, CPNE2, CREM, CRYBG2, CSF1R, CSF2, CSF3, CSRNP1, CTH, CTIF, CTSC, CTSL, CXCL10, CXCL2, CYB561A3, CYB5R5, CYSLTR1, DAAM1, DAXX, DCBLD2, DCTD, DCTPP1, DDT, DDX3X, DDX43, DDX60, DEK, DENR, DEPDC1, DEPDC1B, DGCR8, DGKA, DGKH, DHFR, DHX58, DHX9, DIP2C, DKC1, DNAJB2, DNAJB5, DNAJC2, DNAJC7, DNMT1, DOCK1, DOK2, DOK3, DOP1B, DOT1L, DPEP2, DSCC1, DST, DTX2, DUS2, DUSP1, DUSP14, DUSP16, DUSP2, DUSP4, DUSP5, DYNC1I2, E2F7, E2F8, EBI3, ECM1, ECT2, EDN1, EEA1, EHD1, EHD2, EIF2AK2, EIF4B, ELL, ELL2, EME1, EMILIN2, EMP3, ENG, ENO2, EPSTI1, ERCC6L, ERICH2, ERO1A, ERRFI1, ESCO2, ESD, ESPL1, ETV1, ETV3, EVL, EXO1, EXOC6B, EXOSC8, FAM161A, FAM171B, FANCB, FANCD2, FANCI, FAS, FASN, FBXO15, FBXO5, FCGR1A, FCGR2B, FEN1, FGD2, FGD6, FIGNL1, FLNB, FLRT2, FLT3LG, FNBP1L, FNDC3A, FNDC3B, FOSL1, FOSL2, FRMD4B, FURIN, FYB1, FYCO1, GAB2, GABARAPL1, GABPB2, GADD45B, GALNS, GARIN1A, GBA1, GBP3, GBP5, GBP7, GCH1, GDNF, GEN1, GET1, GFOD1, GINM1, GINS1, GINS3, GJA1, GK5, GLIPR2, GLRX, GNL3, GOLM1, GORAB, GPR107, GPR35, GPR68, GPRC5A, GPX1, GRAMD1B, GRAP, GRINA, GSAP, GSTT1, GSTT4, GTF2IRD2, GTPBP2, GTSE1, H1-1, H1-5, H2AC11, H2AC12, H2AC13, H2AC15, H2AC20, H2AC21, H2AC25, H2AC4, H2AC6, H2AC7, H2AC8, H2AX, H2AZ1, H2BC1, H2BC11, H2BC12, H2BC13, H2BC14, H2BC15, H2BC3, H3C1, H3C10, H3C11, H3C2, H3C3, H3C4, H3C6, H3C7, H3C8, H4C1, H4C14, H4C16, H4C2, H4C4, H4C6, HAP1, HAUS1, HAUS5, HAX1, HCAR2, HCK, HCLS1, HDC, HEATR9, HELLS, HELZ2, HERC6, HGSNAT, HID1, HILPDA, HJURP, HMGB1, HMGB2, HMGN3, HMMR, HMOX1, HNRNPA3, HNRNPH1, HNRNPU, HSPA4L, ICOSLG, ID2, ID3, IER3, IER5, IFI30, IFI44, IFI44L, IFIH1, IFIT1, IFIT2, IFIT3, IFITM1, IFITM2, IFITM3, IFITM5, IGF2BP2, IKBKE, IL11, IL13RA1, IL15RA, IL18, IL1A, IL1B, IL1RAP, IL1RN, IL27, IL33, IL4R, IL6, INCENP, INF2, IQGAP3, IRAK2, IRF7, IRGM, ISG15, ISG20, ITGA4, ITGA5, ITGAL, ITGAM, ITGAV, ITGB2, ITGB7, IVNS1ABP, JADE1, JAG1, JAK2, JARID2, JUNB, KBTBD11, KCTD12, KDM7A, KIF11, KIF14, KIF15, KIF18B, KIF20A, KIF20B, KIF22, KIF23, KIF2C, KIF4A, KLF10, KLF6, KLHL33, KNL1, KNSTRN, KNTC1, KPNA2, KTN1, LACC1, LAG3, LAMC1, LAMP2, LARP7, LASP1, LCN2, LDLR, LGALS3BP, LGALS8, LGALS9, LIF, LIFR, LIG1, LILRB4, LIMA1, LIMS1, LIMS2, LITAF, LMNB1, LMNB2, LPAR5, LPP, LRP10, LRP12, LRRC25, LRRC75A, LRRFIP2, LSM2, LSM3, LSP1, LTB, LYL1, M6PR, MAD1L1, MAD2L1, MAN2B1, MAP3K20, MAPK11, MAPKBP1, MARCKSL1, MAT2A, MCM10, MCM2, MCM3, MCM5, MCM6, MCM7, MDC1, MDN1, MDP1, MEAF6, MELK, MFAP3L, MGAT5, MGME1, MGST3, MIB2, MICALL2, MILR1, MKI67, MLKL, MMP19, MMS22L, MNDA, MOCOS, MOV10, MSH5, MSN, MSR1, MTFP1, MTHFR, MTM1, MX1, MX2, MXD1, MYBL2, MYC, MYCN, MYO10, MYO1D, MYO1E, MYO1F, MYOF, NAA50, NAPB, NASP, NBR1, NCAPD2, NCAPD3, NCAPG, NCAPG2, NCKAP1, NCKAP1L, NDC80, NDE1, NEIL3, NEK2, NEURL1B, NFIL3, NFKB1, NFKB2, NFKBIA, NFKBIB, NFKBIE, NFKBIZ, NHP2, NIBAN2, NLGN2, NLRC5, NNAT, NOLC1, NOP2, NOP56, NOP58, NOS2, NOTCH1, NPC2, NR4A1, NR4A2, NR4A3, NRM, NRROS, NUCKS1, NUCLEOLIN, NUF2, NUP107, NUP155, NUP210, NUP85, NUSAP1, OAS2, OAS3, OASL, ODC1, OGN, OIP5, OSBP2, OSGIN2, OSM, OTULINL, P2RX4, P2RY12, PABPC4, PALB2, PARP10, PARP11, PARP12, PARP14, PARP4, PARVG, PBK, PCDH7, PCNT, PDE1B, PDE4B, PDGFB, PDIA5, PDLIM7, PDPN, PEDS1, PELI1, PER1, PFAS, PFKFB3, PHLDA1, PHYHD1, PI4K2B, PID1, PIDD1, PIEZO1, PIF1, PIGW, PIK3AP1, PIM1, PIP5K1B, PKD1L2, PKIG, PLA2G12A, PLA2G5, PLA2G6, PLAUR, PLD3, PLEK, PLEKHG2, PLEKHN1, PLIN3, PLK1, PLK3, PLPP5, PLS3, PMF1, PNPLA7, PNPLA8, POFUT2, POLA1, POLD1, POLD4, POLE, POLM, POLQ, POLR2F, POR, PPP2R5B, PRC1, PRDM10, PRDX5, PREPL, PRIM1, PRIM2, PROCR, PRPS2, PRR13, PRR33, PRRG4, PSMD11, PSMD8, PSME2, PTGER1, PTGER4, PTGES, PTGIR, PTGS2, PTK2B, PTMA, PTPN12, PTPN22, PTPN23, PTPRJ, PYHIN1, QSOX1, RAB11FIP1, RAB30, RAB8B, RABGAP1L, RABGEF1, RACGAP1, RAD50, RAD51, RAD51AP1, RAD51B, RAD54B, RAD54L, RAI14, RANBP3L, RAP1B, RAPGEF2, RASGEF1B, RASSF4, RBL1, RBM15, RBM3, RBMS1, RBPJ, RCAN1, RCC2, RCSD1, RECQL, RECQL4, REEP4, RELB, RFC2, RFC5, RGS1, RGS16, RHBDF2, RHOB, RHOC, RIGI, RILPL2, RIPK2, RNASE4, RND1, RNF149, RNF183, RNF19B, RNPC3, RPL26, RRAS, RRM1, RRM2, RSAD2, RSBN1, RTP4, RWDD4, S100A4, SAE1, SAPCD2, SASH1, SAT1, SBNO2, SCAND1, SCFD2, SCIMP, SDC3, SDC4, SEC24D, SECISBP2L, SEL1L, SELENBP1, SEMA4C, SERINC3, SERPINB8, SERPINE1, SET, SFPQ, SGCB, SGK1, SGO1, SGO2, SGSH, SGSM2, SGTB, SH3BGRL2, SH3PXD2B, SHCBP1, SHISA5, SIGLEC1, SIK3, SKA3, SKP2, SLC11A1, SLC11A2, SLC12A4, SLC12A7, SLC15A3, SLC23A2, SLC25A24, SLC25A33, SLC25A45, SLC29A1, SLC2A1, SLC30A4, SLC37A2, SLC39A14, SLC5A3, SLC6A8, SLC7A11, SLC9D1, SLFN5, SLPI, SMC1A, SMC2, SMC4, SMIM3, SMOX, SMPD4, SMPDL3B, SNTB2, SNU13, SNX32, SOCS3, SOD2, SOWAHC, SP100, SP110, SP140, SPAG5, SPDL1, SPINK5, SPP1, SPRED3, SQSTM1, SRC, SRGN, SRM, SRSF2, SRSF6, SRSF7, ST3GAL1, ST6GAL1, STAP1, STAT1, STAT2, STAT3, STK38L, STK40, STMN1, STX6, SUV39H1, SYN1, TACC3, TAF1D, TAGAP, TAP1, TAP2, TAPBP, TARDBP, TASP1, TBC1D23, TCF19, TCN2, TDRD7, TENT5A, TES, TFAP4, TFDP1, TFDP2, TGFBR1, TICAM1, TIMP1, TIPARP, TIPIN, TK1, TLCD2, TLR3, TLR7, TM9SF4, TMBIM1, TMED3, TMEM106A, TMEM120A, TMEM120B, TMEM127, TMEM132A, TMEM170B, TMEM171, TMEM184B, TMEM63B, TMEM74, TMPO, TMX4, TNF, TNFAIP3, TNFRSF12A, TNFRSF1B, TNFRSF9, TNIP1, TNIP3, TOMM40, TOP2A, TOPBP1, TOR3A, TPCN1, TPX2, TRAF1, TRAF3IP2, TRAF5, TRAFD1, TRAIP, TRAPPC5, TRAPPC8, TREM2, TREX1, TRIB1, TRIM25, TRIM28, TRIM56, TRIM65, TRIP13, TRPM4, TSPAN3, TSPOAP1, TSR2, TTK, TUBA1A, TUBB2B, TUBB6, TULP3, UBA7, UBE2C, UBTF, UHRF1, UNG, UPP1, USP18, USP2, USP35, UTP20, VARS1, VGF, VKORC1, VMP1, VPS37C, WDFY1, WDR18, WEE1, WIPI1, XAF1, XYLT1, XYLT2, ZBP1, ZBTB21, ZBTB43, ZBTB45, ZC3H12C, ZC3H4, ZDHHC12, ZFP36, ZFP36L2, ZFYVE16, ZGRF1, ZMAT3, ZNRF1, ZSWIM4, ZSWIM6, ZSWIM8, ZUP1, ZWILCH, ZYX

Column: 12906_2026_5459_MOESM3_ESM.xlsx-Sheet1-Overlapping_targets
Genes (13): ABCC1, ALOX5, CTSC, CTSL, GPR35, HCAR2, HMOX1, IL1B, NOS2, PTGS2, RIPK2, TUBA1A, TUBB2B

Column: 12906_2026_5459_MOESM4_ESM.xlsx-Sheet1-Unnamed_0; 12906_2026_5459_MOESM4_ESM.xlsx-Sheet1-Unnamed_3; 12906_2026_5459_MOESM4_ESM.xlsx-Sheet1-Unnamed_6; 12906_2026_5459_MOESM4_ESM.xlsx-Sheet1-Unnamed_9; 12906_2026_5459_MOESM4_ESM.xlsx-Sheet1-Unnamed_12; and 1 more
Genes (11): ALOX5, CTSC, CTSL, HCAR2, HMOX1, IL1B, NOS2, PTGS2, RIPK2, TUBA1A, TUBB2B
